Paper: PMC8596445
Source: Rummagene, which extracts columns of genes from supplementary tables. Genes are given as human symbols even where the study used another organism, and not in the table's order.

Column: ADB-26-e13006-s001.docx-1-Gene
Caption: influenced by but not identical to the DSM‐IV (Table 1 and supporting information Table **S1**)  Table S1. Candidate Gene Methylation Studies of Alcohol‐Related Phenotypes Table S2. Genes near differentially methylated CpG sites in two studies Table S3. Similar Pathways Differentially Methylated Across Studies  Click here for additional data file
Genes (164): MACC1, FKBP5, PLD2, HSPG2, SEC14L1, SLC2A4RG, PLXNC1, CPLX2, AMZ1, ZMIZ2, CCDC85C, CYB561, ACSF3, PCSK9, COL22A1, MICAL3, TNFRSF8, PRKCZ, DBH, LDLRAD4, POU2F2, MSRA, PDGFA, TERT, TP53INP2, CAMK2G, RARA, SDCBP2, HIPK2, MXRA7, DPF3, RABGEF1, MPRIP, HS6ST1, PPP1R16B, PTK2, LRRN4, GFI1, DRD4, MYT1L, UTRN, SLIT3, NFATC1, MAD1L1, FADS3, SLC39A8, BICRA, SPTBN4, MIDEAS, HECW2, REL, SEMA4D, TPO, SCN1A, ATXN7L1, ARRB1, FOXP1, TOLLIP, CABLES1, PSMD13, HDAC4, GRAMD4, DHX9, RAB20, TBC1D16, DNMT1, BOC, IRF8, SORL1, MAPK1, SLC6A3, HPS4, EPHA10, NOTCH1, MAGI1, SEC24D, SLC36A1, DGKZ, NCAM1, TSC2, FANCA, RFTN1, MYH9, ATP6V1B2, MEF2C, NFATC2, B2M, OBSCN, HOXB3, WIF1, RASGRP1, BNIPL, TTC12, SLC26A1, ELOVL5, PEX14, REEP3, IL1RAP, MYH10, SNED1, ABLIM3, STAM2, ARHGAP22, INS-IGF2, LRAT, CCDC57, ZDHHC19, DNMT3B, SMYD2, KATNIP, DNAH10, SMAD6, CHRM2, SCD, SOX11, PCSK5, C14orf132, ARID3A, ZFP36L1, NFIC, SLC1A2, NCOA5, UBE2E1, PRSS23, SEMA4B, WDR27, GABRB3, FHIT, ADAM19, AMBRA1, RASA3, NOP56, DNMT3A, CCND1, LRP5, FBXO17, DOCK5, CREB1, ASAP2, HTR1B, LMTK2, ANKK1, USP6NL, TPST1, EXD3, AIRIM, RP1L1, PIP5K1C, FSHB, ABCB8, CDH4, PKHD1, PTPN5, PPIF, TRAPPC3, SLC12A8, INPP5A, DDC, AP2A2, MAPT, TNFRSF10B, ABR, PNOC, BAHD1
